Paper: PMC8886721
Source: Rummagene, which extracts columns of genes from supplementary tables. Genes are given as human symbols even where the study used another organism, and not in the table's order.

Column: fnut-09-840535.nxml--Unnamed_0
Genes (8): IGF2 MYF6 IGF1 COL1A1 HSP90AA1 COL1A2 CAT SOD1
